Paper: PMC11371815 (part 1 of 5)
Source: Rummagene, which extracts columns of genes from supplementary tables. Genes are given as human symbols even where the study used another organism, and not in the table's order.

Column: 41467_2024_50632_MOESM4_ESM.xlsx-Log_Normalised_Matrix-Unnamed_66
Genes (1581): MRPL53, GYPA, DNAJA2, SARS2, OTUB1, RPL10A, SNRPD3, ENDOG, SBSN, HIBCH, PRKACA, MTDH, XPNPEP1, ADIPOQ, OPLAH, MYOZ1, PSMC6, ATP1B1, TRMT10C, ATP5F1E, C10orf71, CPT2, HPX, CAND2, ACOT9, GRPEL1, ARPC4, PSMC4, ANXA11, NIPSNAP3B, SLC25A24, MPP1, NME1, COX5A, PGLS, JSRP1, CACNA2D1, PRDX3, MAPK12, CBR1, FHL1, TAF15, TMLHE, GANAB, PMM2, FLOT2, IMPA2, WDR1, HMOX2, SKIC3, L2HGDH, RPL23A, ENOPH1, S100A7, ARHGAP1, CES2, PLIN2, CYC1, PPIB, MAP2K1, UFL1, PPP1R3A, ANKRD2, MCEE, CLASP1, GSN, PGRMC2, UGGT1, PTCD3, APOO, KGD4, RHOA, CLIC4, SPTBN1, MGST3, ACYP2, SEPTIN7, TMPO, UBA52, ALDH9A1, PDLIM7, PPP2R5A, DES, ACAD8, LAMB2, ENO1, SPRYD4, TGFBI, BIN1, MYBPC1, HHATL, ACOT13, TMED10, PSMD4, CAMK2D, SPR, TPI1, ESYT2, FARSB, NEXN, EEA1, PFN1, NDUFS8, GNPDA1, TBCA, TRAP1, CCDC124, SRPRB, HADHB, NDUFA11, IDH2, CRKL, MYPN, HOMER1, UBE2L3, HNRNPL, RWDD1, SPCS3, RYR1, HNRNPM, MYL1, COPS8, MAOB, CD36, MAPKAPK3, COL3A1, TRIM25, FLNB, TOM1, PDAP1, ATIC, HINT2, HSPB7, EIF2S1, DNAJC19, PRKAA2, TMOD4, EIF3F, SLK, PSMD14, COX5B, EIF2A, SYNE2, ALPK3, TLN2, C4A, ROCK2, TUBB, APEX1, LAMC1, PCNP, VAT1, PALMD, MYLK2, RAB1B, PRKAR2A, CSNK2A1, SERPINB6, STX7, PPP3CB, PTGR1, ATP5F1D, NME2, RPN2, VWF, TNS1, PNPO, FUBP1, ABHD14B, LMO7, LYRM7, COX6C, PSMD3, HINT1, DDX17, COPS3, GPS1, CAV1, RAC1, CAVIN1, AHNAK, ESD, GGCT, COQ5, DCUN1D1, DDB1, ME1, RPA3, FDPS, MTPN, PLIN5, MYH4, LDB3, KTN1, MYH7, EEF1D, SERPINA1, HDDC2, EIF5, AIMP2, NDUFAF2, RPLP2, GPT, VPS35, HSPB2, PREB, ACTA1, XPO1, CLU, NAE1, NDUFB3, PPP2CA, PIP, ACTR1A, ATP5PD, IPO5, PAFAH1B1, GAPDH, SMTNL2, SNTB1, MRPL58, TXNRD1, A1BG, OGDH, RPSA, CCT7, PAK2, RDH13, DDT, HUWE1, MAPRE1, AUH, COL6A1, ETFDH, PSMB4, CAPNS1, YBX3, OTOL1, VCL, APOOL, DAZAP1, LRPPRC, MICOS13, CMYA5, PLAA, ATP2A1, PVALB, YWHAB, SIRT3, OLA1, UQCRB, PPIA, PPP1R7, SYNCRIP, LYPLA2, ENO3, DCPH1, BNIP3, NNT, ALYREF, DUSP3, CUTC, PDLIM2, SYNPO2L, MRPS35, CDH13, ACTN2, SNX2, EIF3E, PPP2R2A, CCT2, ADSS1, ALDH5A1, PGM1, TMX3, PRKAG1, BLVRB, MYL12A, PGAM2, ORM2, FKBP1A, GYG1, ASPH, SLC16A1, TPM4, TCP1, CYRIB, MICU1, PSMA2, NPEPL1, PDXK, MRPL9, APOA2, COPS7A, LACTB, DIABLO, ACAT1, MRPS7, ALDH3A2, CARS1, PSMB7, OXSR1, GSTO1, CLYBL, CHMP1B, NXN, FARSA, UBAP2, EML1, YWHAQ, UQCC2, NDUFS6, MRPL50, NSUN2, VBP1, RCN2, COL1A2, BOLA3, BAG2, MAPRE3, VCP, GMFB, ASS1, ATP5MK, PEX19, CALML5, C3, CSRP3, PSMC3, MYH1, VDAC1, PSMC2, SGCD, RRAD, SORBS1, PARP1, HRC, SND1, CRIP2, TIPRL, PMPCB, AKAP1, HBA1, ANXA3, ACP1, HNRNPA2B1, TPP2, PAM16, IQGAP1, ALDH6A1, SCO1, BCAP29, AIMP1, ANXA5, PSMB3, SYNPO2, EPDR1, PSMB1, SKP1, SERBP1, AK2, NUCB1, RPL35A, MYL2, RPS20, CYB5A, BSG, MLIP, S100A9, S100A10, IMMT, CSRP1, ORM1, RAN, RAB11B, AK3, PRDX2, NT5DC1, SLC27A1, PCCA, HMGCL, NLRX1, FXN, SLC25A11, FHOD1, NDUFA5, APOD, C1QBP, MIMS1, CAST, COQ8A, TXN, PTPA, RTCB, CAT, SYNM, LMOD3, IGLL5, EPS15L1, HMGA1, HCCS, BCAP31, NAXE, CS, TNNC1, BDH1, SUGT1, HDHD5, SOD2, COL4A2, UBE2G1, CYB5R3, TNPO1, PRDX5, PARK7, GCLM, ANK2, GSTM1, TIMM50, FAHD1, GNAS, DSP, ABHD10, SNX6, KPNA4, PSMA3, CPPED1, BPGM, EEF2, EIF4A2, FN1, ABHD11, MYH3, RPS5, PSMA4, SERPINF1, STAU2, OPTN, EEF1B2, COX19, P4HB, ALDH7A1, RAB5B, RTN2, MRPS31, MAP2K4, DUSP29, GLRX5, SERPINC1, DPYSL3, TBCB, UQCRC2, MVP, MCU, GARS1, SMTN, NT5C3A, CACNA1S, IPO7, FLOT1, CLIC5, PSMC5, HSPA1A, MECR, LNPK, PHB1, MFF, VIM, APOA1, TTN, DHODH, SFPQ, SERPING1, DDX6, HNRNPH2, DYSF, PPP1R2, MYH8, DBT, PGAM1, HLA-DRA, CRYAB, LMNA, MRPS18B, CAPN1, VAPA, IST1, COX7A1, AIFM1, H1-2, GOT2, CFL2, SCAMP3, CCT5, BCKDHB, ETFA, SAMM50, CKAP5, PPP5C, EHD1, PANK4, NT5C1A, VPS4A, RARS1, SCFD1, TRDN, KRT14, PFDN2, TMT1A, XIRP2, ATAD3A, ACTA2, MCCC2, PFN2, TPM1, ATP5MG, STOML2, TATDN3, MTRES1, SERPINA3, MYOZ3, STBD1, HSPD1, GPX1, USP14, TATDN1, ANK3, XIRP1, SNTA1, IDH3B, GAMT, SRSF4, CAPN3, GCN1, FTH1, CAND1, NMNAT3, SCP2, FTL, SYNPO, UBE3A, MTIF3, PCBD1, TXNDC12, CUL1, EIF3H, GORASP2, NDUFS4, AKR1A1, PDK2, ABLIM2, PSME1, HK1, UBAC1, COX7C, NDUFV2, HSPB1, PPA2, DCTN2, HSP90B1, LDHD, FIS1, DECR1, PUF60, SEPTIN11, PSAP, TACC2, DGLUCY, BTF3, PSMD11, SLMAP, HDGF, CMPK1, ALDOA, OPA1, HSD17B4, SUCLG2, DNM2, NDUFA8, SUCLA2, PFKM, TALDO1, SMS, NID2, PGM5, LRRC47, STRAP, PPP2R3A, VDAC2, GFM1, LMAN1, TRIM28, PPP3R1, MYOT, OSBP, PHKB, SNX3, NDUFB11, DSTN, ATP5PB, DENR, RPS3, DYNC1LI2, CALM1, PACSIN2, EPB41L2, NAP1L1, ATPAF1, RPS3A, TUBA4A, METAP2, IMPDH2, NDUFA13, CBR4, ATP1A1, UBE2K, RPL17, PRRC1, NT5C, CASQ1, DEPTOR, RPS6KA3, CZIB, PDHX, DAP3, WBP2, IDH3G, ACADSB, CUL5, BTF3L4, PPP3CA, HNRNPF, RUVBL2, MLYCD, HNRNPC, MRPS23, MYL3, UQCRQ, PSMA6, CHMP5, RPS12, MRPS33, LGALS1, ACAA2, NUCKS1, DAG1, CKMT2, PSMD5, FLNA, CDSN, APPL1, DPYSL2, GDI2, PURB, TTR, PNPT1, SCRN3, SPTB, KIFBP, PPP2R1A, DNAJC7, DMAC2L, DDAH2, PGK1, PEPD, ALDH4A1, PTGES2, SPAG9, MPI, HNRNPK, CAPRIN1, SQSTM1, PPM1A, TNNI2, UBA3, GSTM2, NEDD8, HBD, RPS25, NDUFB6, PSMD10, MB, CNDP2, EIF4G2, TUBA1B, TXN2, NDUFA2, CAVIN2, APEH, ABCF1, RNF123, LONP1, EIF3B, NDUFB4, PSMB2, TARDBP, MYO18B, DNPEP, TUBA8, MAPRE2, HAGH, PLGRKT, KLHL31, MAPT, ANXA2, VARS1, CHCHD3, USP13, DMD, LAMA4, IDI2, PKIA, ECI1, USP15, AK1, PRKCSH, PDLIM1, COPS5, LDHA, ATG3, HSP90AB1, RAB7A, MYO18A, NRAP, BROX, LMNB2, LRRC39, UQCRH, AKAP12, HMGB1, HINT3, LDHB, SYPL2, MAP2K2, SVIL, MAT2A, LAP3, RTN4, MME, RPL14, OXCT1, TXNDC17, NDUFAF4, AGL, PSMA7, EEF1A2, OGN, CKB, PREP, OCIAD1, NIT2, CDV3, FHL3, PBXIP1, DDX19B, MYH14, EHD2, COQ9, MT-CO2, KRT1, COA6, SET, JPT1, SPTA1, LUM, MYL6B, KIF5B, RPS10, RPL22, MYH10, IVD, MTFR1L, EPS15, HRAS, PPA1, RCSD1, DHRS7, ENSA, RPS8, SCCPDH, NDUFS5, GSTK1, GSPT1, RPL9, NDUFV1, NIPSNAP2, ADHFE1, PRELP, HNRNPH3, GSDMA, ACSF2, PRPSAP2, TTC1, MCAM, CLTC, CNP, GSTT1, PRDX6, NHLRC2, SUCLG1, NPEPPS, PPIF, RPS23, SBDS, KLHL40, S100A8, ATP5IF1, MCTS1, UBE2M, EIF3K, BCKDHA, NDUFA12, ACAA1, GLUD1, NDUFB5, WDR44, RPL23, APOBEC2, JPH1, TUBB2A, EEF1A1, MRPL39, HSPE1, ITGB1BP2, SRSF1, KPNA1, EMD, DHRS4, CYCS, DDAH1, NSFL1C, PLG, NUCLEOLIN, ATP5MF, SULT1A3, CSTA, RAP1A, ACSS1, LASP1, FILIP1, MIA3, RTN4IP1, CDC37, EPHX1, WARS1, EIF3J, NES, PTGR2, KPNA3, PITPNA, STAC3, ARL3, DNPH1, PIN1, PABPC4, HNRNPUL2, HNRNPDL, AKR1C2, ECHS1, RPS28, ALDOC, CAMK2G, HMBS, TPM3, QARS1, CCT3, LTA4H, HNRNPAB, RPN1, ATP5MJ, EIF2S2, PHB2, GYS1, GPD1, CLIP1, TPPP, DHX9, MYH15, RTRAF, PSMD2, STIM1, EPRS1, GSTZ1, MTHFD1, DYNC1I2, SPEG, CNPY2, YWHAE, FABP3, AARS1, HMOX1, COQ3, GSR, BZW2, CALR, SELENBP1, CDC42, XRCC5, PRKAB2, HBS1L, HSP90AA1, MARCKS, CCT8, CAPN2, ACTN1, DYNLRB1, SPAG7, BANF1, SARNP, ECHDC2, TOLLIP, FN3K, STXBP3, RPRD1B, HSD17B8, SETD7, GADD45GIP1, HTRA2, PLIN3, DYNLL2, UBE2N, CACNB1, CHP1, WASHC2A, DNAJA3, HADHA, MPST, EPN1, ATP5F1A, APOC3, GOT1, THOP1, KPNA6, NQO2, ERLIN2, SDR39U1, YARS1, MYH2, NDUFS3, PDCD5, IMPA1, STIP1, SLC25A4, PHPT1, PDLIM3, UNC45B, UCHL1, ITGA7, FAF1, IBA57, CFB, PRKG1, ASPA, GLRX3, AHSA1, GPHN, NMNAT1, VDAC3, CASP14, ISOC2, SF3B1, ATP6V1A, SLC25A12, PTRHD1, ECHDC1, SGTA, HNRNPH1, ATP5ME, MDH2, TNNT1, CCT4, TRIP10, KRT78, MCCC1, FUS, SSB, ALDH1A1, PADI2, RPLP0, TUBB4A, GLO1, COL6A3, GPD2, CACYBP, SOD1, SNX12, UBXN6, MAP4, PSMD6, ST13, SLIRP, HEBP2, CBX3, TFAM, SERPINB3, GRSF1, HBB, NDUFA10, TCAP, STRN3, PHKA1, TIMM44, SPTAN1, RPS17, KHDRBS1, ECI2, ACTN3, S100A4, HRG, RUVBL1, RPS7, GLRX, KHSRP, PDHA1, SSBP1, GALM, MYH6, CRYZ, FERMT2, EIF1AX, SGCA, ATP5PO, DNAJB5, F2, PERM1, FLNC, NID1, SH3GLB1, FAHD2A, ACADS, EZR, SRP68, CAPZA2, CAMK2B, UCHL3, FECH, HSPA8, RNPEP, SEPTIN2, HARS1, HSD17B10, ISCU, HSDL2, PSMC1, DCTN1, SIRT5, NTPCR, NDUFV3, PLEC, AKR1B1, KRT9, PACSIN3, NONO, SARS1, CUL3, NPLOC4, APOH, ELOB, HSPA2, PSMA5, FBP2, PEBP1, RPL38, MYH11, GDI1, TACO1, FGA, UBA1, COL18A1, BKGD, STX4, GRB2, KRT6B, SYNJ2BP, CA2, ATXN2, ECHDC3, IARS2, PPIL1, H1-0, RPL7, IDH3A, MACROD1, C11orf58, CHMP4B, RMDN1, ATP5PF, CRK, ATP5F1C, BPNT1, TOMM34, LIMCH1, TRIM72, CYB5B, SUOX, EIF4B, CSTB, ALDH2, ADH5, AZGP1, DSG1, ACOT1, PHYH, TST, LYPLA1, PUDP, AAMDC, MTX2, AHSG, GBE1, TPPP3, STUB1, ENDOD1, ECH1, G3BP1, SUMO2, DCAF6, FGB, ATP2B1, RTCA, KPNB1, NDUFB8, HSPB8, DDRGK1, LMOD2, ERP29, EIF4G1, GLUL, RAD23A, NDUFB7, UQCRFS1, EMC2, RALA, ABCB7, MAVS, MTAP, RIDA, RAB5C, AGMAT, CRAT, MLEC, MDH1, TAGLN, CAP1, AQP1, PPP1R12A, REEP5, HSPG2, MAP2K3, LMCD1, AKR1C3, LGALS7, CLIC1, HNRNPA0, CLTB, EIF4H, CALD1, PTGES3, MYOM3, GPT2, SERPINB12, CAPZB, TBC1D17, TUFM, SURF1, CAVIN4, SNTB2, DYNC1LI1, TNNI1, CCT6A, ATP1A2, BCL2L13, APRT, NSF, EIF1, GRHPR, ME2, ILF3, CANX, SCRN2, LAMA2, ISCA2, ANXA4, FKBP2, PA2G4, HNRNPD, DBNL, PHYKPL, NOS1, GCDH, DARS1, UBAP2L, ACTBL2, EDF1, COX6B1, ACY1, MYL4, ARL6IP5, CP, ADH1B, DSC1, COBL, GC, MYO1C, DCN, SH3BGR, KARS1, RBMX, PDP1, FKBP5, ADK, HNRNPA1, PRKRA, NUDC, TRIM54, SLC25A3, PRDX1, PPT1, HSPB6, TXNL1, PTRH2, HSPA9, TPD52L2, EIF5A, RANGAP1, PRUNE1, PDCD6IP, GLOD4, BLMH, PCMT1, EIF6, TMOD1, NUTF2, ENO2, AARSD1, NAPA, ATP2A2, QDPR, SDHB, UBE2V1, HDHD2, EHD4, IDH1, SMYD1, YME1L1, AMPD1, RAB10, ACTR1B, STMN2, H2AX, MRPL41, TPM2, ARPC5L, MRPS27, TPT1, NFU1, PCBP2, PSMD8, PCYT2, KLC1, PPIL3, CMBL, SFXN1, NIBAN1, PRKAR1A, EHBP1L1, USP5, PTPN11, RSU1, TNNC2, PURA, TARS1, RAD23B, HDLBP, TF, MTCH2, NDUFAF3, HSPA5, PSMB6, SGCB, ALDH1L1, HNRNPA3, CSDE1, USO1, SLC16A3, ANXA6, GSTP1, FUNDC2, GCSH, CHCHD4, EEF1G, HIBADH, COL6A2, ITGB1, SPG7, LGALS3, PSMA1, IDI1, RCN1, PPP1R14C, GSS, DCXR, PYGB, UGP2, LCP1, CA1, SNRPD2, ARG1, MSI2, TFG, OBSCN, CST3, PCBP1, ISOC1, ETF1, CORO6, SERPINB1, DNAJB6, FKBP4, PPP1R1A, ABLIM1, DNM1L, INPP1, RDX, NDUFA7, APOB, RPS19, AFG3L2, PSMD13, LANCL1, MMUT, TNXB, PDHB, CLPP, NDUFB10, MSRB2, XRCC6, IGFN1, RPL12, S100A1, DCTN4, ANXA7, FKBP3, DLST, SUB1, MYOZ2, MYL11, YWHAH, PPTC7, BCAM, RAB2A, HOOK3, MRPL48, ASAH1, PDIA6, TKFC, GSTM3, PARVB, PRMT5, NDUFS1, ADSL, ACTN4, TOMM70, ANXA1, LETM1, ALDH1B1, ACTB, COPS4, CTTN, TNNT3, CAP2, CIRBP, PDLIM5, DNAJA4, PSMD12, ETFB, PCYT1A, STOM, RNH1, EIF3I, APCS, COXFA4, SAR1B, GPX4, DDX3X, PCCB, PYGM, DBI, ACO1, CAB39, PIN4, RPL5, PTMS, SGCG, ILK, TSFM, ADPRHL1, FH, DYNC1H1, CFL1, EIF4E, FYCO1, ESYT1, CTSD, CA3, RPS14, MTIF2, ARHGDIA, MATR3, FABP4, RPL24, PKM, ACSL3, FXR1, PPP1R12B, TMEM143, NAP1L4, ACSL1, RRAS2, NUDT9, LRPAP1, COX4I1, MUSTN1, MYH9, RPS16, HPRT1, ANP32A, NDUFS7, EIF3CL, NDUFA9, ACADVL, TPR, RAB21, SEPTIN9, LRRC20, TLN1, PHKG1, MRPL44, UFD1, CALU, VPS29, DLAT, PAK1, GSTT2B, RPS11, PROB1, COPS6, PRXL2A, VTN, VAPB, COQ6, PSMB5, TWF2, CPT1B, NDUFC2, MRPL46, ADPRS, COL1A1, ELOC, SDHA, PPP1R27, NAPG, NAXD, G3BP2, PALLD, MRPS28, S100A13, MRPL49, HP, NIPSNAP3A, CAPZA1, CHMP2A, COX7A2L, AHCY, PLPBP, MYBPC2, TRA2B, NENF, ATAD1, MYL6, NARS1, RANBP1, COPS2, MSN, DST, NDUFB9, HSPA4, FGG, DTNA, NDUFA6, GYPC, RAB14, MRPS22, MRPL1, CAMK2A, PLS3, DCD, PITRM1, TXLNB, SNCA, DDX1, AKR7A2, NDUFS2, RACK1, ATP6V1H, DNAJB4, TAGLN2, ITIH4, ATP5F1B, MYBPH, TGM2, EIF2S3, COL15A1, RAB18, NAMPT, PMPCA, YWHAZ, NPM1, ANK1, HSPB3, HADH, SRL, MAP2K6, FABP5, CD38, HNRNPU, SEC22B, CASQ2, GPI, PCYOX1, SQOR, DPP3, PSMD9, UQCRC1, PGP, A2M, PSMD1, KLHL41, KRT10, COQ7, PPID, MYOM1, UQCR10, PON1, LAMB1, EIF3G, MRPL40, ACADM, PDIA3, GPD1L, PAICS, PGD, SYNC, CYB5R1, ALAD, SLC2A4, PDIA4, CKM, MYOM2, NUBPL, H2BC21, NEB, CISD1, JPH2, SLC4A1, EIF3L, KNG1, CCDC127, PSME2, ART3, H4C9, BAG3, RPL11, NDRG2, DLD, YWHAG, CSE1L, TOM1L2, PSPC1, ACO2, PELO

Column: 41467_2024_50632_MOESM4_ESM.xlsx-Fig_1c_-_Venn_Diagram_Lists-Unnamed_1
Genes (1587): ANP32A, SF3B1, RNH1, AARSD1, DCN, SERPINB3, HSPE1, BNIP3, EIF2S1, NAE1, CAPZB, PELO, CALR, PFDN2, ENDOG, PRMT5, FARSA, CSTB, GSTM1, STX7, CAND1, DCD, JSRP1, NFU1, PSMA2, LONP1, RPS11, PLPBP, MAPRE3, MRPS33, PPTC7, C4orf54, PDHB, PPID, CACYBP, PPIB, EEF1A1, PALMD, PBXIP1, MYH6, PGAM2, CRIP2, NPEPL1, GYG1, DUSP3, EEF1A2, CAPN1, HRG, COL1A2, RPL23, ISCA2, ALDH3A2, PON1, APOA2, PTGR2, MYH4, TLN2, DDX17, PEX19, VAPA, EIF3K, TACC2, MLIP, GSTK1, EPDR1, DCAF6, PCCB, RPL9, MCAM, SARNP, PREP, COQ9, FKBP2, RUVBL2, SNRPD2, COL6A3, MAVS, PSMD11, LAMA4, ACADM, UCHL1, UQCRQ, RAB1B, RPS25, GANAB, PTGES3, COQ3, HNRNPDL, RAB5C, YWHAB, UBE2G1, PRKCSH, YWHAE, PSMC6, YWHAG, GADD45GIP1, PURB, LYRM7, BLVRB, RAC1, NIPSNAP3B, RTRAF, CPT1B, ALDH2, PGM5, COL4A2, UQCRB, PITRM1, TGFBI, SCRN3, RBMX, PPP1R14C, RANBP1, SERPINB12, WDR44, TXNRD1, TMT1A, RAN, PTGR1, GOT2, IDH2, LOC102724023, ETFB, EIF3CL, ISOC1, FABP4, EMC2, MAP4, NUCLEOLIN, TACO1, PDLIM7, AKR1B1, STMN2, MAPK12, MYOM2, SDHB, PPP1R12B, ETF1, CA2, FHL3, MIA3, PFN2, CDC42, RPS23, FKBP1A, ANXA5, LMNB2, NUTF2, NDUFV1, MYH9, CRK, OPTN, DEPTOR, NEB, TNNT3, PDK2, LDHB, PLGRKT, CCT4, PHKA1, PPM1A, CA1, LRRC47, CASP14, ITGA7, MYOZ2, TPI1, RAB2A, PSMD1, ACADS, CIRBP, NDUFS8, SYNC, MPST, PSME2, SGCB, MTIF3, WARS1, HMGCL, NMNAT1, PA2G4, ARG1, MTAP, CPT2, CZIB, MRPL44, CAPNS1, GRB2, GPD1, RAD23B, OLA1, MYO18A, SNTB2, SND1, SPRYD4, CHP1, COX5B, GRSF1, NAXD, SPTBN1, PSMB4, PDHA1, MDH2, SQSTM1, SEC22B, MYO1C, JPH2, SRP68, PCBD1, BPNT1, ECHS1, TFG, RALA, AKR7A2, SUMO2, CBR1, GBE1, LAMC1, KARS1, MVP, MAP2K1, PTCD3, H2AX, KLHL41, CP, KGD4, FGB, PHPT1, PEPD, FECH, GSTZ1, HNRNPA3, ADSL, DPP3, MTHFD1, NDUFV3, ATP2A2, SIRT5, PSMD12, ECI2, ABCF1, CALU, YWHAZ, PDLIM3, CKAP5, CHCHD3, NACA, COPS7A, STUB1, DYNC1LI2, EEA1, NIPSNAP3A, COQ6, AKAP1, RAB10, SNX2, PIP, NES, HSPA1B, ALDH1B1, NDUFA6, IGFN1, GRPEL1, EHBP1L1, GLUD1, FN3K, DNAJA3, ACTN2, APPL1, PABPC4, SYNCRIP, MAP2K3, PCMT1, RARS1, TATDN3, ASPA, GPX4, LGALS3, NDUFB9, PPA2, CYB5R3, IGLL5, UQCRC1, CHMP1B, ATP5MG, TPT1, NIPSNAP2, NAXE, HLA-DRA, ESYT2, SYNPO2L, CDC37, MTPN, SKIC3, GLRX, FN1, KIFBP, PTPA, NDUFA11, MMUT, C3, DLAT, ISOC2, CTTN, SELENBP1, BAG3, S100A10, FERMT2, ALDH5A1, GCN1, COXFA4, RPRD1B, ITIH4, COX19, AKR1A1, ENDOD1, DCTN2, KIF5B, SNCA, ATAD3A, TRMT10C, TXN2, A1BG, DBNL, NT5C, ATP1A1, DYNC1LI1, VDAC1, BIN1, PDLIM2, DDAH2, GDI1, CNDP2, RPS8, ENO1, PPP2R1A, GCLM, RDH13, ALYREF, PSMA6, RTN2, SCRN2, AIMP2, ACTBL2, ADPRS, FUBP1, AIMP1, EIF3E, MRPL50, AHCY, SERPINC1, PYGM, ACTB, CKMT2, GYS1, USP14, IDI1, DYNLL2, ECPAS, PRUNE1, PCBP2, ACYP2, TTN, APOBEC2, TMX3, HINT1, DYNLRB1, UFL1, DLD, SYPL2, ATP5PF, HMOX1, HSDL2, DNM1L, SGCG, HRAS, DYSF, MRPL49, HNRNPA1, DYNC1I2, MFF, FLNA, RAB21, TNNI1, SOD2, ESD, TMED10, PSMD13, ACAT1, NMNAT3, MYBPH, NIBAN1, FAHD1, TOMM70, SERPINF1, MRPL9, TGM2, RPS14, HNRNPL, ADIPOQ, EIF4G2, RPA3, COPS6, CLIC4, PPA1, MYOT, LDHD, TWF2, DPYSL2, ADH1B, SCP2, FLNC, GFM1, RNPEP, COX4I1, H1-0, SULT1A4, PNPT1, MRPS31, RSU1, PTPN11, COL15A1, UBAP2, TARDBP, ECHDC2, PSMA5, SMTNL1, CLU, FXR1, SNTA1, WDR1, XRCC5, ALDH6A1, SDR39U1, ATXN2, SEPTIN7, UBE3A, S100A4, GLRX5, TBC1D17, COPS4, EIF4E, RPS28, SPG7, DMAC2L, UQCRC2, CYB5B, APRT, EIF2S2, H2BC21, HHATL, YWHAH, NDUFB7, TPPP, EIF3B, GCDH, AK1, LMNA, SRL, HSPB1, PRKAA2, TXNDC12, TMOD4, RMDN1, CAPN2, ABCB7, CDSN, PPP2R2A, BCAP31, MACROD1, SERPINA3, PUDP, CFL2, ATP5MF, GOT1, NSF, COQ8A, EHD4, TCAP, AMPD1, G3BP2, MYH14, RPL17, PRDX6, PPP1R1A, FTH1, NDUFB3, GSN, LRRC39, NTPCR, APOA1, VARS1, HEBP2, PACSIN3, MCTS1, C10orf71, HARS1, OTUB1, APCS, SPTA1, C11orf58, RPL7, MSRB2, PRRC1, DIABLO, CLIP1, UQCC2, ACTN1, CAPRIN1, PMM2, DCUN1D1, DNAJC19, ST13, ETFA, GSR, SPR, NDUFA2, HNRNPK, SPTAN1, RPL35A, CARS1, ACTA1, ACTA2, APOC3, HSD17B10, TRA2B, UQCR10, HSPB6, ATP5F1B, ANXA1, CAST, ENOPH1, ACSL1, YARS1, EIF3J, COX7A2L, EIF2A, CCT6A, MYH11, ACOT1, ALDH9A1, HADH, PSMD9, HK3, CRAT, TXNL1, RAB18, HSPB8, UNC45B, AHSA1, GNAS, ANXA6, SPAG9, SRSF4, AKAP12, KRT78, PSMC2, HTRA2, GARS1, RPL11, PSMD5, UBA52, FH, HNRNPF, TRIP10, AGMAT, ATP1A2, FAHD2A, DBT, CALML5, FABP3, KTN1, JPH1, STAC3, CBR4, CUL1, AHSG, LMOD2, GCSH, HMBS, XIRP1, HPRT1, MTIF2, CHMP5, XIRP2, RPL23A, ITGB1, SURF1, PSMC5, UBA3, NDUFB10, CUTC, TNXB, PHYKPL, QDPR, HSPB7, OGDH, SERPINB1, CD38, HSPA8, EPB41L2, CANX, STOML2, MT-CO2, GPS1, ANK1, CAPN3, ACAD8, TF, S100A1, CCT3, AQP1, ANXA2, SEPTIN9, SMTNL2, GLOD4, C4A, MYH2, USP5, IDI2, RPLP0, TAGLN2, RPL24, NDUFA5, PSMA4, RIDA, AUH, NUBPL, PKIA, RAB11B, HSD17B4, CSRP1, UGGT1, VDAC3, CAT, PSMB1, NAMPT, DAG1, MYLK2, PALLD, TXLNB, NUDC, OTOL1, PSMC4, SSBP1, IDH1, H1-2, DDX19B, CHCHD4, MRPS28, NDUFB5, RPS3A, NUDT9, S100A13, STAU2, LAMB2, EEF1B2, ATP6V1A, CLPP, CPPED1, TCP1, CSNK2A1, NHLRC2, EIF4B, DDX6, BTF3, HADHB, TXN, HMGB1, CES2, PRKG1, EIF1AX, UBE2V1, SNTB1, ANKRD2, MRPS35, CALD1, COL1A1, NDUFA10, SLC25A24, SPAG7, SNX3, SLC25A11, GPD1L, SFXN1, ALAD, TOM1, OPLAH, ANXA3, TAF15, APOH, KRT1, MARCKS, KLHL31, TIMM44, DLST, GPD2, IPO5, S100A7, ATP5MJ, DST, SOD1, DNAJC7, MRPS27, ENO2, OXSR1, IPO7, PPP2CA, ACTR1B, DDX1, ATP5PD, SH3BGR, HSPA9, CAVIN1, DSC1, LANCL1, NENF, RACK1, DDB1, RPS5, FTL, LMAN1, HNRNPM, DDAH1, USP13, KRT14, ARL3, MYL2, STBD1, ABHD10, CLTC, SARS1, DCPH1, COX7A1, CDH13, PCBP1, PSMD3, SGCD, AIFM1, TNPO1, ALDH1L1, PUF60, KRT6B, TNNT1, CLYBL, ADPRHL1, PPIF, FLOT2, SORBS1, CTSD, NIT2, KHSRP, CAMK2D, INPP1, ROCK2, TIMM50, PTMS, PDIA6, HDHD2, TST, SUCLA2, CYB5R1, CAPZA1, MECR, TNNC2, COPS8, MCEE, PSAP, RAB14, FXN, ANXA11, GRHPR, MRPL58, AZGP1, ATP5ME, PDLIM5, NDUFS4, PNPO, SLK, BOLA3, GYPC, SERPING1, LAP3, COX6C, CACNA1S, DENR, PRDX5, IARS2, PRR33, NOS1, VPS29, TRDN, NDUFS6, SFPQ, PGK1, LRRC20, CAP2, PDCD6IP, ASS1, MUSTN1, NEDD8, MYH7, ATP5F1C, DTNA, ECH1, SAMM50, NDUFB6, MYL6B, XPO1, UCHL3, RRAD, SERPINA1, USP15, HINT3, FUS, FKBP3, CSE1L, BKGD, HNRNPD, ART3, FABP5, RNF123, PPP1R3A, TPM3, S100A9, MRPL40, SYNPO, LTA4H, CBX3, MYOM1, TKFC, SET, CUL3, PHYH, PRKAR2A, TRIM28, SIRT3, AK2, NME2, EIF3G, BPGM, PPT1, PPIL3, PEBP1, LNPK, CMBL, SYNJ2BP, GDI2, MGST3, MYH10, CASQ2, LETM1, MAPRE1, PITPNA, PLS3, PPIL1, ANXA4, NUCKS1, NDUFS5, SARS2, PMPCB, APEX1, STRN3, ECI1, LIMCH1, NXN, DPYSL3, ARHGDIA, ALDH7A1, XRCC6, MSN, DARS1, LMCD1, RTN4IP1, LACTB, HBB, CYRIB, VIM, LGALS7B, NLRX1, SERPINB6, HDHD5, SCFD1, CAVIN4, MDH1, PROB1, PACSIN2, EIF2S3, MYBPC1, LGALS1, IBA57, MAPKAPK3, GGCT, EZR, NPLOC4, MRPL46, PPP1R12A, HSP90B1, CAP1, NDUFB4, MRPL53, CFB, IMPA1, RUVBL1, NDRG2, PTGES2, ACTN3, MLYCD, ANK3, MTX2, RPS12, EIF3F, EPRS1, A2M, DHRS4, MYL3, TOLLIP, NAPA, TMLHE, COX7C, COQ5, ATPAF1, PPP3R1, SLC25A4, ILF3, APEH, CSRP3, SLC27A1, MTRES1, PFN1, RPL38, ECHDC1, EMD, PSMB7, ATP6V1H, ERLIN2, MYPN, MAT2A, PRDX1, CNPY2, PARK7, GAPDH, PSMD10, TTR, STXBP3, HSPA2, NDUFAF3, CMPK1, PDLIM1, RWDD1, SSB, PHKG1, RPS16, ATP5IF1, MYOZ1, CRYZ, HSPB3, FLOT1, BLMH, STIP1, CKM, VWF, CUL5, TUBB2A, GPT2, PAK1, LYPLA1, MCU, OGN, RPS20, SBSN, TALDO1, CLASP1, ADHFE1, ALPK3, LDB3, FIS1, PRKAR1A, ABHD14B, KRT4, CMYA5, GLO1, PSMA7, PADI2, RAP1A, TUBA8, NDUFAF4, DAZAP1, RPS17, ACP1, HNRNPU, EHD1, MRPS7, KRT10, THOP1, PSMA3, NDUFA13, PSMD4, TNS1, SKP1, MPP1, RCSD1, ATP1B1, TARS1, EPS15L1, ATP5MK, GPHN, TUBB4A, PGP, NID1, SH3GLB1, UBA1, PRDX3, DCXR, PCNP, ACADVL, PSMD6, CAMK2G, ASAH1, TRIM54, UQCRH, FUNDC2, EPS15, PRKAG1, SERBP1, VCL, COPS3, GMFB, COX5A, UBAP2L, COX6B1, PSME1, MCCC2, ANXA7, PRKRA, HMOX2, LAMB1, SPEG, HDDC2, MICOS13, BTF3L4, PTRH2, HOMER1, MYBPC2, BCAP29, PPP1R27, TPP2, MYH3, REEP5, PDXK, BCKDHB, CLIC1, FILIP1, RTCB, ATAD1, GPI, HNRNPA0, S100A8, ACO1, CCDC124, APOB, ORM2, PSPC1, MYO18B, PGM1, RPL5, DNAJB6, ILK, BDH1, OPA1, NUCB1, DDT, PDIA4, RCN1, PRELP, ALDH1A1, TUBB, YBX3, NPEPPS, DCTN1, ESYT1, SUCLG2, GPT, PDP1, FAF1, COL6A2, COBL, MAPT, PLEC, CYCS, AAMDC, TMEM143, ARHGAP1, EIF6, FHL1, SMTN, PGAM1, FBP2, DSTN, HPX, ATP5PO, MCCC1, HIBCH, KPNA6, SETD7, HK1, GSTT1, TRIM25, RAB7A, ABLIM2, RPN1, ADK, FARSB, RRAS2, NDUFA12, PHB2, TBCA, RCN2, MYL1, PLIN5, ANK2, ATG3, COPS2, VTN, PANK4, RPS19, PARVB, SYNE2, MAPRE2, MYH8, SVIL, RPS6KA3, PPP1R2, DMD, CAB39, DSP, BCAM, GLUL, ALDH4A1, GAMT, MLEC, HSP90AA1, NDUFS3, EML1, HSPD1, TUBA1B, AGL, IMPDH2, LRPAP1, STRAP, YWHAQ, CLIC5, PSMD2, NT5DC1, UBE2N, ELOC, CNP, NME1, RPN2, EIF4G1, OCIAD1, PHKB, PPP2R5A, ENO3, SLC16A3, PPP3CA, ACAA1, HBA2, PDHX, HBD, C1QBP, TATDN1, KLHL40, DDX3X, AKR1C2, UBE2L3, MTFR1L, LDHA, GNPDA1, TLN1, NAPG, APOA4, CS, LUM, LASP1, MTDH, MSI2, PKM, NDUFB11, CA3, NDUFS7, NSFL1C, SQOR, DAP3, NDUFA9, NID2, SMS, LYPLA2, ARPC4, DES, LMO7, NDUFS1, KNG1, ARL6IP5, ACTR1A, RAB5B, TXNDC17, TRIM72, SYNPO2, P4HB, GALM, AK3, DNPH1, NPM1, USO1, NDUFB8, TSFM, SLC2A4, CLTB, VDAC2, PPP5C, PPIA, ACO2, PLAA, HADHA, GSTM2, NDUFA8, MRPS18B, MYH1, RAD23A, KRT9, RPSA, SRPRB, VPS35, COL18A1, QARS1, NAP1L4, PPP1R7, DHX9, PRKAB2, RPL14, PDAP1, NEXN, GSPT1, NARS1, GSTO1, OBSCN, RTN4, CFL1, ATIC, DNAJA4, PAICS, DUSP29, PIN1, EEF1G, ARPC5L, HNRNPUL2, EPN1, CACNA2D1, ATP5F1E, AHNAK, MRPL41, NRAP, MICU1, TPM4, ACTN4, BAG2, CSTA, MPI, SUB1, NAP1L1, FGG, RHOA, ABHD11, BSG, G3BP1, GPX1, APOD, UQCRFS1, ABLIM1, RPS7, MIMS1, MRPL48, PDIA3, SPTB, DNAJA2, SPCS3, GSTT2B, RPL22, MRPL39, PSMC3, CCT7, HSD17B8, PCYT1A, GLRX3, PCCA, PGRMC2, SUGT1, WBP2, BCL2L13, PARP1, COA6, EIF4A2, BZW2, L2HGDH, DSG1, NONO, LRPPRC, PSMB3, UBXN6, IMMT, CAV1, TNNI2, SLC4A1, SMYD1, SCO1, BANF1, KPNA3, AFG3L2, ACAA2, HRC, NDUFS2, EIF5, UBE2M, PIN4, EHD2, NDUFA7, TUBA4A, IST1, IMPA2, SCCPDH, NDUFC2, DDRGK1, HSPA4, PSMB6, STX4, UFD1, EIF4H, GYPA, SUCLG1, PPP2R3A, TOMM34, MYH15, ATP2A1, GSS, CHMP2A, HSPG2, ACY1, PVALB, ATP2B1, EIF1, KLC1, EDF1, BCKDHA, MTCH2, RANGAP1, SAR1B, FLNB, PSMD14, CCT8, HDLBP, NT5C1A, HNRNPA2B1, ADSS1, CD36, CAMK2B, OSBP, MAP2K4, ME1, MRPS23, NDUFV2, HNRNPH1, MYL6, CRYAB, CCDC127, NQO2, PSMA1, ITGB1BP2, DNPEP, METAP2, VBP1, IVD, GSTM3, MAP2K6, NDUFAF2, SNX6, MYOZ3, COPS5, CAMK2A, UBE2K, AKR1C3, RTCA, SLMAP, MRPS22, PLIN3, PREB, PCYT2, ENSA, ATP5F1A, DECR1, PMPCA, IDH3A, CCT2, GC, EPHX1, NSUN2, TFAM, ERP29, SLIRP, TOM1L2, ALDOC, PURA, ECHDC3, TNNC1, UGP2, HIBADH, EEF2, SNRPD3, SEPTIN11, MME, HP, VAPB, HNRNPAB, F2, SCAMP3, COL3A1, PLIN4, PRDX2, MAP2K2, EIF3H, PERM1, SLC16A1, CAVIN2, HCCS, EIF5A, MYL4, HNRNPC, MAOB, PSMB2, PLG, XPNPEP1, HAGH, ACSS1, DHRS7, KPNB1, ORM1, PYGB, HBS1L, PAK2, IDH3B, CAND2, CYB5A, STIM1, UBAC1, PLIN2, TPD52L2, TPM2, ACOT13, TPPP3, NT5C3A, PTRHD1, COQ7, ETFDH, LAMA2, TIPRL, CDV3, ALDOA, DYNC1H1, LCP1, FKBP4, DNAJB5, SRSF1, DNM2, FGA, CST3, CISD1, TMOD1, SLC25A3, PCYOX1, SGCA, SNX12, MATR3, HINT2, PRXL2A, PFKM, RPS3, CCT5, TUFM, VPS4A, LMOD3, ACADSB, TRAP1, PAFAH1B1, VAT1, PSMB5, RDX, HNRNPH2, ME2, CHMP4B, SGTA, JPT1, HNRNPH3, KPNA4, RPL12, GSTP1, MYL11, CYC1, TMPO, TAGLN, RPS10, IQGAP1, PGLS, COL6A1, RPLP2, HMGA1, CASQ1, SBDS, MYL12B, ASPH, HUWE1, MYOM3, CAPZA2, APOO, SLC25A12, ISCU, DGLUCY, ACSF2, CACNB1, CORO6, PHB1, CALM3, AARS1, HDGF, ATP5F1D, FKBP5, FDPS, HSPA5, HSPB2, CSDE1, GSDMA, NNT, VCP, IDH3G, EIF3I, EIF3L, TPM1, SEPTIN2, HSP90AB1, H4C16, CRKL, PAM16, ACOT9, SYNM, BROX, PGD, EEF1D, FYCO1, GORASP2, FHOD1, DBI, RPL10A, YME1L1, ACSL3, PPP3CB, OXCT1, APOOL, DCTN4, KHDRBS1, PRKACA, PSMD8, TBCB, CKB, SDHA, SUOX, KPNA1, DHODH, RYR1, TPR, ELOB, STOM, PRPSAP2, PSMC1, ADH5, PDCD5, TTC1, MRPL1, DNAJB4
